Gene lists read by software from the paper's tables and supplementary files (Rummagene). Names were converted to human gene symbols, whatever the organism studied; row order is not kept.

Genes (25): SP100, MYO1G, CLCF1, PLAUR, SERPINA1, PAK5, APOBEC3C, ABCC3, DENND2D, PLBD1, CASP4, FCGR2B, ANXA2, APOBEC3G, C1RL, C1R, CISH, MCUB, CSMD3, TREM1, PTPN7, SHANK2, EMP3, SRPX2, STEAP3
Column: jcav15p2486s1.pdf-2-symbol

Genes (25): GPR22, KCNV1, CAMK2A, VIP, CALY, NEUROD6, CCK, WNT10B, SRRM4, NEFL, SLC7A4, SLC32A1, GJB6, SV2B, ANO3, SYT1, CCKBR, SLC6A7, KCNJ4, RBFOX1, SST, CAMK1G, MAL2, VSNL1, OLFM3
Column: jcav15p2486s1.pdf-5-id

Paper: PMC10988298
